Paper: PMC5243172
Gene lists read by software from the paper's tables and supplementary files (Rummagene). Names were converted to human gene symbols, whatever the organism studied; row order is not kept.

Column: v1.xml-Table_3-Gene_Symbol
Genes (12): NCF1, L1CAM, TMEFF1, AKR1B10, ARHGAP25, HPCA, IRF5, SNAP25, CD3D, SFTPD, ADAM12, UPB1
